Source: Rummagene, which extracts columns of genes from supplementary tables. Genes are given as human symbols even where the study used another organism, and not in the table's order.

Genes (593): A2M ABCA1 ABCA7 ABCB6 ABCC8 ABCC9 ACE ACR ACSL6 ACTC1 ACTN2 ACVR1B ADAM10 ADAM8 ADH1B ADH1C ADRB2 ADRB3 AGRP AIP AKR1C2 AKT1 AKT2 ALK ALOX5 ALOX5AP AMY1A AMY1B AMY1C APBB2 APC APOA2 APOE APOL2 APOL4 APP AR ARHGAP9 ARHGEF12 ARSL ASXL1 ATM ATP13A2 ATP7A ATRX ATXN7 ATXN8 AURKA AXIN1 AXIN2 BAG3 BANK1 BARD1 BCL10 BCL11A BCL11B BCL2 BCL3 BCL6 BCL6B BCL7A BCL7B BCL7C BCL9 BCL9L BCOR BCR BHLHE40 BICRA BIRC3 BLMH BMP4 BRAF BRCA1 BRCA2 BRIP1 BTG2 BUB1B C4A C9 CALR3 CARD14 CARTPT CASP10 CASP8 CAV3 CBFB CCDC6 CCL11 CCL2 CCL3 CCL3L1 CCND1 CCR5 CD209 CD36 CD82 CDH1 CDK4 CDKAL1 CDKL5 CDKN1C CDKN2A CEBPA CHEK2 CHI3L1 CHIC2 CLDN5 CNTN3 CNTNAP2 COL4A2 COL4A5 COMT CORIN COX4I2 CR2 CRTC1 CRYBA4 CSAD CSRP3 CTNNB1 CTSC CTTN CX3CR1 CXCL12 CXCR1 CYBB CYP2A6 DAO DAOA DCXR DDIT3 DES DGCR2 DISC1 DKC1 DLEC1 DLX5 DMD DMPK DNASE1 DRD3 DSG2 DTNBP1 EBP EDA EFNB1 EGFR EIF4G1 ENPP1 EP300 EPHX1 EPHX2 EPO ERBB2 ERCC6 ESR1 ETV6 EXOSC10 EXOSC9 EYA4 F13A1 F2 F5 F7 FAM163A FANCB FAS FASLG FBXO7 FBXW4 FCGR2B FCRL4 FFAR4 FGF10 FGFR2 FGFR3 FHL2 FKBP5 FKTN FLCN FLNA FLT3 FMR1 FOS FOXL2 FOXO1 FOXP3 FRAT2 FUS FUZ GATA1 GATA2 GATAD1 GBA1 GCGR GCK GCLC GCLM GDF3 GDF6 GDNF GHR GHRL GIGYF2 GLA GLI1 GLIPR1 GLUD1 GMPS GNAS GOLGA5 GPC3 GPD2 GRN HADH HCCS HCRT HDAC6 HFE HIP1 HLA-C HLA-DQB1 HLA-DRB1 HMGA1 HMMR HNF1A HNF1B HNF4A HPRT1 HRAS HTR2A HTRA2 HTT IFNG IFNL3 IFT88 IGF2BP2 IKBKG IL10 IL17D IL1B IL1RN IL21R IL23R IL31RA IL36RN IL4R IL6 ING1 INPP5E INS INSR IRF1 IRF4 IRF5 IRS1 IRS2 ITGAM ITGB3 ITIH4 ITPR3 JAK2 JPH2 JPH3 KALRN KCNJ11 KDSR KIF1B KIR3DL1 KIT KL KLF6 KLHDC8B KMT2A KRAS KRT18 KRT8 LCK LDB3 LDLR LEP LEPR LGALS2 LGI1 LGI2 LGI3 LGI4 LGR4 LIG4 LIPC LMNA LPA LPP LRP6 LRP8 LRRK2 LRRN2 LTA LZTS1 MAD1L1 MALT1 MAML2 MAP3K8 MAPK8IP1 MAPT MAX MBTPS2 MC1R MC3R MC4R MECOM MECP2 MED12 MEF2A MET MFRP MIA2 MITF MLF1 MLH3 MLLT10 MME MMP11 MMP3 MN1 MOG MSH6 MSR1 MTHFR MTNR1B MTR MTRR MUC7 MUTYH MXI1 MYBPC3 MYC MYH6 MYH7 MYL2 MYL3 MYLK2 MYOC MYOZ2 NAA10 NBAS NBL1 NBPF1 NBPF10 NBPF11 NBPF12 NBPF14 NBPF15 NBPF3 NBPF4 NBPF6 NBPF8 NBPF9 NCOA4 NDN NEUROD1 NEXN NF1 NF2 NKAIN2 NLGN4X NLRP7 NME1 NOP53 NOS3 NPC1 NPM1 NQO2 NR0B1 NR0B2 NRAS NSD1 NSD3 NSDHL NTRK2 NUP214 OAS1 OCRL ODC1 OFD1 OGA OGG1 OLR1 OPCML OS9 OSMR OTX2 PALB2 PALLD PARK7 PAX3 PAX4 PAX5 PAX7 PAXIP1 PCM1 PCSK1 PDCD1 PDE4D PDGFB PDGFRA PDGFRB PDGFRL PDX1 PHB1 PHKG2 PHOX2B PICALM PIK3CA PINK1 PKD1 PKD2 PKDREJ PKHD1 PLA2G2A PLA2G6 PLAG1 PLAGL1 PLAU PLN POMC PON1 PON2 PORCN PPARG PPARGC1B PPM1D PPP1R17 PPP2R1B PRB3 PRF1 PRKAG2 PRKAR1A PRKCH PRKN PRNP PRSS56 PSEN1 PSEN2 PSMA6 PTCH1 PTCH2 PTCHD1 PTEN PTPN1 PTPN22 PTPRC PTPRJ PYY RAD51 RAD51C RAD51D RAD54B RAD54L RAP1GDS1 RASA1 RASSF1 RAX RB1 RB1CC1 RBBP8 RBM20 RET RETN RNF114 RNF139 RNF6 RPL10 RPS6KA3 RRAS2 RSPO1 RTN4R RUNX1 SAMD9L SART1 SART3 SAT1 SCN5A SCO2 SDC3 SDHA SDHB SDHC SDHD SEPTIN9 SERPINB3 SERPINB4 SF3B1 SGCD SH3GL1 SHANK2 SHH SIM1 SIX6 SLC16A1 SLC25A4 SLC2A4 SLC30A10 SLC30A8 SLC49A4 SLC67A1 SLC6A14 SLC6A3 SLC9A9 SMAD4 SMO SMOC1 SMS SNCA SNRPN SNX3 SOD2 SORL1 SOX2 SPRYD7 SSTR5 STK11 STOX1 STRA6 STS STX16 SUFU SYN2 TACC3 TAL1 TARDBP TBP TBR1 TBX1 TCAP TCF7L2 TCL1A TCL1B TERT TET2 TGFBR1 TGFBR2 TIAM1 TIAM2 TLR2 TLR4 TLR5 TMEM127 TMPO TNFRSF10B TNFRSF1A TNFSF4 TNNC1 TNNI3 TNNT2 TP53 TP63 TP73 TPH2 TPM1 TRA TRAF3IP2 TREX1 TRIM24 TRIM33 TSG101 TTN TYR UBE2B UBE3A UCHL1 UCP1 UCP2 UCP3 VANGL1 VAX1 VCL VEGFA VHL VPS35 VSX2 WAS WFS1 WNT10B WNT4 WT1 WWOX XRCC3 ZFHX3 ZFP57 ZMYM2 ZNF644
Column: 12859_2020_3496_MOESM8_ESM.xlsx-Information_of_gene_with_ID-Gene_name
Caption: random clusters were calculated in the same way (see Additional files 3, 7 and **8**)  Additional file 8. In this file we provide the result of functional similarity of gene clusters and random gene clusters. In sheet 1 of this file the information of genes with ID is listed. In sheet 2 of this file the result of gene clusters corresponding to each disease is given. In sheet 3 of this file the similarity of gene clusters corresponding to each disease and the average similarity of 10,000 random gene clusters with same size are shown. In sheet 4 of this file the average similarity of gene clusters and the average similarity of random gene clusters for each size are provided

Genes (608): A2M ABCA1 ABCA7 ABCB6 ABCC8 ABCC9 ABCD1 ACE ACR ACSL6 ACTC1 ACTN2 ACVR1B ADAM10 ADAM8 ADH1B ADH1C ADRB2 ADRB3 AGRP AIP AKR1C2 AKT1 AKT2 ALDH3B1 ALK ALOX5 ALOX5AP AMY1A AMY1B AMY1C APBB2 APC APOA2 APOE APOL2 APOL4 APP AR ARHGAP9 ARHGEF12 ARSL ASXL1 ATM ATP13A2 ATP7A ATRX ATXN7 ATXN8 AURKA AXIN1 AXIN2 BAG3 BANK1 BARD1 BCL10 BCL11A BCL11B BCL2 BCL3 BCL6 BCL6B BCL7A BCL7B BCL7C BCL9 BCL9L BCOR BCR BHLHE40 BICRA BIRC3 BLMH BMP4 BRAF BRCA1 BRCA2 BRIP1 BTG2 BUB1B C4A C9 CALR3 CARD14 CARTPT CASP10 CASP8 CAV3 CBFB CCDC177 CCDC6 CCL11 CCL2 CCL3 CCL3L1 CCND1 CCR5 CD209 CD36 CD82 CDH1 CDK4 CDKAL1 CDKL5 CDKN1C CDKN2A CEBPA CHEK2 CHI3L1 CHIC2 CLDN5 CNTN3 CNTNAP2 COL4A2 COL4A5 COMT CORIN COX4I2 CR2 CRTC1 CRYBA4 CSAD CSRP3 CTNNB1 CTSC CTTN CX3CR1 CXCL12 CXCR1 CYBB CYP2A6 DAO DAOA DAPK1 DCXR DDIT3 DES DGCR2 DISC1 DKC1 DLEC1 DLX5 DMD DMPK DNASE1 DRD3 DSG2 DTNBP1 EBP EDA EFNB1 EGFR EIF4G1 ENPP1 EP300 EPHX1 EPHX2 EPO ERBB2 ERCC6 ESR1 ETV6 EXOSC10 EXOSC9 EYA4 F13A1 F2 F5 F7 FAM163A FANCB FAS FASLG FBXO7 FBXW4 FCGR2B FCRL4 FFAR4 FGF10 FGFR2 FGFR3 FHL2 FKBP5 FKTN FLCN FLNA FLT3 FMR1 FOS FOXL2 FOXO1 FOXP3 FRAT2 FUS FUZ GATA1 GATA2 GATAD1 GBA1 GCGR GCK GCLC GCLM GDF3 GDF6 GDNF GHR GHRL GIGYF2 GLA GLI1 GLIPR1 GLUD1 GMPS GNAS GOLGA5 GPC3 GPD2 GRN HADH HCCS HCRT HDAC6 HFE HIP1 HLA-C HLA-DQB1 HLA-DRB1 HMGA1 HMMR HNF1A HNF1B HNF4A HPRT1 HRAS HTR2A HTRA2 HTT IFNG IFNL3 IFT88 IGF2BP2 IKBKG IL10 IL17D IL1B IL1RN IL21R IL23R IL31RA IL36RN IL4R IL6 ING1 INPP5E INS INSR IRF1 IRF4 IRF5 IRS1 IRS2 ITGAM ITGB3 ITIH4 ITPR3 JAK2 JPH2 JPH3 KALRN KCNJ11 KDSR KIF1B KIR3DL1 KIT KL KLF6 KLHDC8B KMT2A KRAS KRT18 KRT8 LCK LDB3 LDLR LEP LEPR LGALS2 LGI1 LGI2 LGI3 LGI4 LGR4 LIG4 LIPC LMNA LPA LPP LRP6 LRP8 LRRK2 LRRN2 LTA LZTS1 MAD1L1 MAL2 MALT1 MAML2 MAP3K14 MAP3K8 MAPK8IP1 MAPT MAX MBTPS2 MC1R MC3R MC4R MECOM MECP2 MED12 MEF2A MET MFRP MIA2 MITF MLF1 MLH3 MLLT10 MME MMP11 MMP3 MN1 MOG MSH6 MSR1 MTHFR MTNR1B MTR MTRR MUC7 MUTYH MXI1 MYBPC3 MYC MYH6 MYH7 MYL2 MYL3 MYLK2 MYOC MYOZ2 NAA10 NBAS NBL1 NBPF1 NBPF10 NBPF11 NBPF12 NBPF14 NBPF15 NBPF3 NBPF4 NBPF6 NBPF8 NBPF9 NCOA4 NDN NEUROD1 NEXN NF1 NF2 NKAIN2 NLGN4X NLRP7 NME1 NOP53 NOS3 NPAP1 NPC1 NPM1 NQO2 NR0B1 NR0B2 NRAS NSD1 NSD3 NSDHL NTRK2 NUP214 OAS1 OCRL ODC1 OFD1 OGA OGG1 OLR1 OPCML OS9 OSMR OTX2 PALB2 PALLD PARK7 PAX3 PAX4 PAX5 PAX7 PAXIP1 PCM1 PCSK1 PDCD1 PDE4D PDGFB PDGFRA PDGFRB PDGFRL PDX1 PGGT1B PHB1 PHKG2 PHOX2B PICALM PIK3CA PINK1 PKD1 PKD2 PKDREJ PKHD1 PLA2G2A PLA2G6 PLAG1 PLAGL1 PLAU PLN POMC PON1 PON2 PORCN PPARG PPARGC1B PPM1D PPP1R17 PPP1R3E PPP2R1B PPP3CB PRB3 PRF1 PRKAG2 PRKAR1A PRKCH PRKN PRNP PRSS56 PSEN1 PSEN2 PSMA6 PTCH1 PTCH2 PTCHD1 PTEN PTPN1 PTPN22 PTPRC PTPRJ PYY RAD51 RAD51C RAD51D RAD54B RAD54L RAP1GDS1 RASA1 RASSF1 RAX RB1 RB1CC1 RBBP8 RBM20 RET RETN RNF114 RNF139 RNF6 RPL10 RPS6KA3 RRAS2 RRP1B RSPO1 RTN4R RUNX1 SAMD9L SART1 SART3 SAT1 SCN5A SCO2 SDC3 SDHA SDHB SDHC SDHD SEPTIN9 SERPINB3 SERPINB4 SF3B1 SGCD SH3GL1 SHANK2 SHH SIM1 SIX6 SLC16A1 SLC25A4 SLC2A4 SLC30A10 SLC30A8 SLC49A4 SLC67A1 SLC6A14 SLC6A3 SLC9A9 SMAD4 SMO SMOC1 SMS SNCA SNRPN SNX3 SOD2 SORL1 SOX2 SPRYD7 SRA1 SSTR5 STK11 STOX1 STRA6 STS STX16 SUFU SYN2 TACC3 TAL1 TARDBP TBP TBR1 TBX1 TBXT TCAP TCF7L2 TCL1A TCL1B TERT TET2 TGFBR1 TGFBR2 TIAM1 TIAM2 TLR2 TLR4 TLR5 TMEM127 TMPO TNFRSF10B TNFRSF1A TNFSF4 TNNC1 TNNI3 TNNT2 TP53 TP63 TP73 TPH2 TPM1 TRA TRAF3IP2 TREX1 TRIM24 TRIM33 TSG101 TTN TUG1 TYR UBE2B UBE3A UCHL1 UCP1 UCP2 UCP3 VANGL1 VAX1 VCL VEGFA VHL VPS35 VSX2 WAS WFS1 WNT10B WNT4 WRAP53 WT1 WWOX XRCC3 ZFHX3 ZFP57 ZMYM2 ZNF644
Column: 12859_2020_3496_MOESM6_ESM.xlsx-Information_of_gene-Gene_name
Caption: from the LncRNADisease [19] database included 480 experimentally confirmed associations between 118 lncRNAs and 1**6**  Additional file 6. In this file we provide the information of raw data. In sheet 1 of this file the serial numbers of genes and diseases are given. In sheet 2 of this file the edges in the bipartite network are given. In sheet 3 of this file the concrete information about the abbreviations of diseases is provided. In sheet 4 of this file the concrete information about the abbreviations of genes is provided

Genes (595): A2M ABCA1 ABCA7 ABCB6 ABCC8 ABCC9 ABCD1 ACE ACR ACSL6 ACTC1 ACTN2 ACVR1B ADAM10 ADAM8 ADH1B ADH1C ADRB2 ADRB3 AGRP AIP AKR1C2 AKT1 AKT2 ALK ALOX5 ALOX5AP AMY1A AMY1B AMY1C APBB2 APC APOA2 APOE APOL2 APOL4 APP AR ARHGAP9 ARHGEF12 ARSL ASXL1 ATM ATP13A2 ATP7A ATRX ATXN7 ATXN8 AURKA AXIN1 AXIN2 BAG3 BANK1 BARD1 BCL10 BCL11A BCL11B BCL2 BCL3 BCL6 BCL6B BCL7A BCL7B BCL7C BCL9 BCL9L BCOR BCR BHLHE40 BICRA BIRC3 BLMH BMP4 BRAF BRCA1 BRCA2 BRIP1 BTG2 BUB1B C4A C9 CALR3 CARD14 CARTPT CASP10 CASP8 CAV3 CBFB CCDC6 CCL11 CCL2 CCL3 CCL3L1 CCND1 CCR5 CD209 CD36 CD82 CDH1 CDK4 CDKAL1 CDKL5 CDKN1C CDKN2A CEBPA CHEK2 CHI3L1 CHIC2 CLDN5 CNTN3 CNTNAP2 COL4A2 COL4A5 COMT CORIN COX4I2 CR2 CRTC1 CRYBA4 CSAD CSRP3 CTNNB1 CTSC CTTN CX3CR1 CXCL12 CXCR1 CYBB CYP2A6 DAO DAOA DCXR DDIT3 DES DGCR2 DISC1 DKC1 DLEC1 DLX5 DMD DMPK DNASE1 DRD3 DSG2 DTNBP1 EBP EDA EFNB1 EGFR EIF4G1 ENPP1 EP300 EPHX1 EPHX2 EPO ERBB2 ERCC6 ESR1 ETV6 EXOSC10 EXOSC9 EYA4 F13A1 F2 F5 F7 FAM163A FANCB FAS FASLG FBXO7 FBXW4 FCGR2B FCRL4 FFAR4 FGF10 FGFR2 FGFR3 FHL2 FKBP5 FKTN FLCN FLNA FLT3 FMR1 FOS FOXL2 FOXO1 FOXP3 FRAT2 FUS FUZ GATA1 GATA2 GATAD1 GBA1 GCGR GCK GCLC GCLM GDF3 GDF6 GDNF GHR GHRL GIGYF2 GLA GLI1 GLIPR1 GLUD1 GMPS GNAS GOLGA5 GPC3 GPD2 GRN HADH HCCS HCRT HDAC6 HFE HIP1 HLA-C HLA-DQB1 HLA-DRB1 HMGA1 HMMR HNF1A HNF1B HNF4A HPRT1 HRAS HTR2A HTRA2 HTT IFNG IFNL3 IFT88 IGF2BP2 IKBKG IL10 IL17D IL1B IL1RN IL21R IL23R IL31RA IL36RN IL4R IL6 ING1 INPP5E INS INSR IRF1 IRF4 IRF5 IRS1 IRS2 ITGAM ITGB3 ITIH4 ITPR3 JAK2 JPH2 JPH3 KALRN KCNJ11 KDSR KIF1B KIR3DL1 KIT KL KLF6 KLHDC8B KMT2A KRAS KRT18 KRT8 LCK LDB3 LDLR LEP LEPR LGALS2 LGI1 LGI2 LGI3 LGI4 LGR4 LIG4 LIPC LMNA LPA LPP LRP6 LRP8 LRRK2 LRRN2 LTA LZTS1 MAD1L1 MALT1 MAML2 MAP3K8 MAPK8IP1 MAPT MAX MBTPS2 MC1R MC3R MC4R MECOM MECP2 MED12 MEF2A MET MFRP MIA2 MITF MLF1 MLH3 MLLT10 MME MMP11 MMP3 MN1 MOG MSH6 MSR1 MTHFR MTNR1B MTR MTRR MUC7 MUTYH MXI1 MYBPC3 MYC MYH6 MYH7 MYL2 MYL3 MYLK2 MYOC MYOZ2 NAA10 NBAS NBL1 NBPF1 NBPF10 NBPF11 NBPF12 NBPF14 NBPF15 NBPF3 NBPF4 NBPF6 NBPF8 NBPF9 NCOA4 NDN NEUROD1 NEXN NF1 NF2 NKAIN2 NLGN4X NLRP7 NME1 NOP53 NOS3 NPC1 NPM1 NQO2 NR0B1 NR0B2 NRAS NSD1 NSD3 NSDHL NTRK2 NUP214 OAS1 OCRL ODC1 OFD1 OGA OGG1 OLR1 OPCML OS9 OSMR OTX2 PALB2 PALLD PARK7 PAX3 PAX4 PAX5 PAX7 PAXIP1 PCM1 PCSK1 PDCD1 PDE4D PDGFB PDGFRA PDGFRB PDGFRL PDX1 PHB1 PHKG2 PHOX2B PICALM PIK3CA PINK1 PKD1 PKD2 PKDREJ PKHD1 PLA2G2A PLA2G6 PLAG1 PLAGL1 PLAU PLN POMC PON1 PON2 PORCN PPARG PPARGC1B PPM1D PPP1R17 PPP2R1B PRB3 PRF1 PRKAG2 PRKAR1A PRKCH PRKN PRNP PRSS56 PSEN1 PSEN2 PSMA6 PTCH1 PTCH2 PTCHD1 PTEN PTPN1 PTPN22 PTPRC PTPRJ PYY RAD51 RAD51C RAD51D RAD54B RAD54L RAP1GDS1 RASA1 RASSF1 RAX RB1 RB1CC1 RBBP8 RBM20 RET RETN RNF114 RNF139 RNF6 RPL10 RPS6KA3 RRAS2 RSPO1 RTN4R RUNX1 SAMD9L SART1 SART3 SAT1 SCN5A SCO2 SDC3 SDHA SDHB SDHC SDHD SEPTIN9 SERPINB3 SERPINB4 SF3B1 SGCD SH3GL1 SHANK2 SHH SIM1 SIX6 SLC16A1 SLC25A4 SLC2A4 SLC30A10 SLC30A8 SLC49A4 SLC67A1 SLC6A14 SLC6A3 SLC9A9 SMAD4 SMO SMOC1 SMS SNCA SNRPN SNX3 SOD2 SORL1 SOX2 SPRYD7 SSTR5 STK11 STOX1 STRA6 STS STX16 SUFU SYN2 TACC3 TAL1 TARDBP TBP TBR1 TBX1 TBXT TCAP TCF7L2 TCL1A TCL1B TERT TET2 TGFBR1 TGFBR2 TIAM1 TIAM2 TLR2 TLR4 TLR5 TMEM127 TMPO TNFRSF10B TNFRSF1A TNFSF4 TNNC1 TNNI3 TNNT2 TP53 TP63 TP73 TPH2 TPM1 TRA TRAF3IP2 TREX1 TRIM24 TRIM33 TSG101 TTN TYR UBE2B UBE3A UCHL1 UCP1 UCP2 UCP3 VANGL1 VAX1 VCL VEGFA VHL VPS35 VSX2 WAS WFS1 WNT10B WNT4 WT1 WWOX XRCC3 ZFHX3 ZFP57 ZMYM2 ZNF644
Column: 12859_2020_3496_MOESM6_ESM.xlsx-Information_of_gene-Gene_abbreviation

Paper: PMC7216352
